Paper: PMC9490910
Source: Rummagene, which extracts columns of genes from supplementary tables. Genes are given as human symbols even where the study used another organism, and not in the table's order.

Column: 40104_2022_Article_751.nxml--Gene
Caption: of these genes showed tissue-specific expression levels. Here, we found that ASPH, CCDC85C, CYP46A1, ASGR**2**  Tissue-specific genes that overlapped with teat number relevant traits-specific selection signatureASPHCCDC85CCYP46A1ASGR2PNLIPPNLIPRP1DPP10EPHA4PLCB4
Genes (9): ASGR2, ASPH, CCDC85C, CYP46A1, DPP10, EPHA4, PLCB4, PNLIP, PNLIPRP1

Column: 40104_2022_751_MOESM13_ESM.xlsx-Table_S4-Unnamed_5
Caption: Additional file 13: Table S4. Candidate genes that overlapped with teat number relevant traits-specific selection signature
Genes (78): ACAP2, ACTR3, ALOX15, ARL4C, ARNT2, ASGR2, ASPH, ATP13A5, ATP8A1, ATP9A, BCL6B, CCDC85C, CD53, CDKAL1, CEPT1, CERCAM, COA7, CYP46A1, DENND2D, DHRS11, DHX40, DPP10, DRAM2, EML1, EPHA4, FAM114A1, FAM131C, FAM78B, FBLIM1, FBXO39, FGF12, GABRR2, GGH, GGNBP2, GPC6, GRIP1, HNF1B, KCTD7, KLF3, LRIF1, MB21D2, MBNL2, MED31, MRPL13, MTBP, MYO1D, NRG2, PITPNM3, PLAAT1, PLCB4, PNLIP, PNLIPRP1, PNLIPRP2, PPIC, PRKAG2, RNASEK, SAMD12, SCP2, SHTN1, SLC13A5, SLC16A11, SLC16A13, SLC9A9, SMG6, SNX24, SPEN, SRARP, TLR6, TNK2, TPST1, URM1, UST, XXYLT1, YEATS2, YTHDF3, ZBTB17, ZFAND6, ZYG11B

Column: 40104_2022_751_MOESM12_ESM.xlsx-Table_S3-Unnamed_5
Caption: In addition, a total of 69 candidate genes were overlapped with ROH hotspots (Table S**3**)  Additional file 12: Table S3. Candidate genes that overlapped with ROH hotspots
Genes (69): ACVR1, ACVR1C, ADAD1, AKAP9, ANXA5, ARHGAP10, BBS7, BET1, BLTP1, BMPR2, CALCR, CCN2, CDK6, CMYA5, CPM, CYP51A1, CYTIP, ENPP1, EXOSC9, FABP2, FAM133B, FZD1, FZD7, GALNT13, GALNT5, GNGT1, GPD2, HOMER1, IL2, KCNJ3, KIAA2012, LRRD1, LSAMP, LURAP1L, MAD2L1, MDM2, METTL14, MOXD1, MPDZ, MTERF1, MTX3, MYOZ2, NDNF, NDST3, NOP58, NR3C2, NUP107, PDE5A, PEX1, PRDM5, PRSS12, PTPRD, QRFPR, RBM48, SEC24D, SLC35E3, SORCS1, STX7, SUMO1, SYNPO2, TAAR9, TENT2, TFPI2, THBS4, TNIP3, TRPC3, TYRP1, USP25, USP53
